Paper: PMC12903519
Source: Rummagene, which extracts columns of genes from supplementary tables. Genes are given as human symbols even where the study used another organism, and not in the table's order.

Column: 12967_2025_7468_MOESM12_ESM.docx-0-Unnamed_0
Genes (46): ADAMTS13, ANXA5, ARSB, BAG6, BTN3A2, CCL16, CCL18, CCL23, CD274, CD40, CD58, CHRDL1, CNDP1, CST3, CTSH, CXCL12, DPP4, FAP, GLB1, GPC1, GSAP, IGFBP2, IGFBP6, ITGB2, KITLG, LAMA4, LRP1, LTBP2, MATN2, MDK, NDUFS6, NECTIN2, NID2, PI3, PLXDC1, PON3, PTGDS, PTN, SCARF1, SIAE, SIRPB1, SMOC1, TFRC, TNXB, TRIM21, VAT1

Column: 12967_2025_7468_MOESM13_ESM.docx-0-Protein; 12967_2025_7468_MOESM13_ESM.docx-0-Ensembl_ID
Genes (16): BAG6, CHRDL1, CST3, CTSH, GPC1, IGFBP2, ITGB2, KITLG, LTBP2, NDUFS6, NECTIN2, PI3, PTN, SIAE, SIRPB1, TFRC
